Paper: PMC12119447
Source: Rummagene, which extracts columns of genes from supplementary tables. Genes are given as human symbols even where the study used another organism, and not in the table's order.

Column: 12672_2025_Article_2551.nxml-Table_1-Unnamed_1
Genes (13): ABCC2, ACOX3, ALOX15B, COL5A3, DNAJB12, HEXA, HFM1, MCCC2, RASA1, SCN10A, SLC7A14, TCIRG1, TEP1
